Gene lists read by software from the paper's tables and supplementary files (Rummagene). Names were converted to human gene symbols, whatever the organism studied; row order is not kept.

Genes (37): HBA1, HNRNPD, DNAJC19, TIAM1, LRPPRC, THBS2, PRCP, TCHP, ZNF573, STAM, CMYA5, SACK1H, LONRF3, GDF15, DNAH14, RAB20, PLCB2, RGS4, ALG9, RMND5A, ZCCHC14, KIF1B, CCDC18, TSNAXIP1, ZNF704, TENM3, ZNF101, KHDC1L, DNAH10, MAPKBP1, SAE1, CLHC1, HABP2, GIGYF1, KCNQ5, METTL25B, EIF3B
Column: 41419_2025_7876_MOESM1_ESM.pdf-7-Unnamed_0

Genes (34): PODXL, SPARC, TUBA1C, AARSD1, ADI1, METAP2, POLR3A, GDI2, ALDH1A1, ANXA1, PGM5, CREB1, CTSS, CD44, FAM107B, SDC3, MIF, ANKRD20A1, MSH5, FADS2, MAP9, HDDC2, AARS1, TGM2, PRR15, KANK4, ACBD7, RMI2, VAMP5, GNG11, FHL2, COL6A6, SPTA1, MAP2
Column: 41419_2025_7876_MOESM1_ESM.pdf-8-Unnamed_0

Paper: PMC12287531
